Paper: PMC12410961
Gene lists read by software from the paper's tables and supplementary files (Rummagene). Names were converted to human gene symbols, whatever the organism studied; row order is not kept.

Column: IJEM-29-440.nxml-Table_2-Gene
Genes (7): AAAS, ABCD1, CYP11A1, MC2R, NNT, NR0B1, TXNRD2

Column: IJEM-29-440.nxml-Table_3-Aetiology_n
Genes (9): AAAS, ABCD1, CDKN1C, CYP11A1, MC2R, NNT, NR0B1, SAMD9, STAR
